Paper: PMC8255511
Gene lists read by software from the paper's tables and supplementary files (Rummagene). Names were converted to human gene symbols, whatever the organism studied; row order is not kept.

Column: cep-2020-00619.nxml--Pathway
Caption: genes, transforming growth factor (TGF)-β signaling pathway (5 genes), and osteoclast differentiation (4 genes) (**Table 2**)  Pathway analysis of DEGs within disease groups (SSNS or SRNS vs. control)TGF-beta signaling pathwayID1TNFSMAD7GDF6JAK-STAT pathwayCLCF1IL11SOCS3Osteoclast differentiationFOSJUNBCytokine-cytokine receptor interactionCXCL2CSF3CXCR7MAPK signaling pathwayCACNA1DGADD45BDDIT3DUSP5
Genes (16): CXCL2, GADD45B, CLCF1, ID1, ACKR3, JUNB, DUSP5, SMAD7, GDF6, DDIT3, SOCS3, IL11, CACNA1D, CSF3, TNF, FOS
